Paper: PMC12150574 (part 1 of 3)
Source: Rummagene, which extracts columns of genes from supplementary tables. Genes are given as human symbols even where the study used another organism, and not in the table's order.

Column: 12711_2025_975_MOESM10_ESM.xlsx-Sheet1-Unnamed_2
Genes (134): XPO1, FBXO10, LHX5, WDR54, RGMB, WDFY4, PAPPA, RNF180, SLITRK1, SUDS3, VSNL1, EDIL3, KCNS3, SYT4, NLGN1, NOS1, TCTN3, GAREM1, ITIH4, ANO3, PDZK1IP1, KIF20B, RPL22L1, RLN2, RDH14, BCL6, GCC2, KLHL14, MEF2C, MCOLN2, FAM161A, INO80B, SLCO4C1, SAMD4A, MCF2L2, SPATA21, DNAH10, NUDT12, WBP1, CTNNA2, PTPN4, ENTPD1, CDH2, ROS1, FBXW8, CDH8, OTOL1, RBM19, SSBP2, RTKN, SPOPL, FAM174A, ST6GAL2, SLC25A46, GALNTL6, MOGS, LRRC18, CELF4, HTR1A, PLD1, CYRIB, SMNDC1, GOT2, TMEM161B, CNTNAP5, CCNH, TSLP, PIK3C3, SEC24D, RCL1, TNC, C9, TMPRSS15, BLZF1, ADD3, IL33, NCK2, TM2D1, NECAP2, LPP, NCOR2, CETN3, SRRM4, XPNPEP1, NFIA, MXI1, TDRD1, NCKAP5, CD274, PTPRD, SFMBT1, LRP1B, RANBP6, ACOT12, TYRP1, ACVR2A, JAK2, TSN, GEN1, CCDC186, KCTD15, MGAT5, LSM14A, BRD10, NALCN, CHD1, ZNF10, HTR7, DSC3, EFNA5, TBX5, FANCL, COX7C, MAP3K21, PLGRKT, RAD51AP2, RIOK2, SLC5A7, SLC7A14, SLITRK5, CYRIA, OSR1, SUCLG1, UHRF2, UXS1, MYC, TMEM132D, SORCS1, NXPH2, SPOCK3, AADAT, TMTC4, SMC6, TPD52L3

Column: 12711_2025_975_MOESM13_ESM.xlsx-Sheet1-Unnamed_2
Genes (2074): WRN, PRPF39, RALYL, EPHA3, EIF2B2, KCNH5, ITIH5, EVA1B, ADAMTS2, LARP4B, TMED4, TYMS, SYNE2, PNMA1, CCDC117, SLC9A8, ATP10A, NRXN1, YLPM1, ATXN1, LYSMD2, PSMB7, PTPN18, ABCC9, DNAH12, IRF9, TRIM24, BTG4, THOP1, PI15, SACK1E, PCLO, SLC25A46, FERMT3, ROPN1, LNX1, PLAAT1, TASOR, FASTKD4, PGF, GRB10, CAND1, CDC34, CNTN4, RPS6KL1, L2HGDH, PFKP, PEA15, DNAI7, AGA, SIM1, FAM81A, NXPE3, XPO1, PAX9, PTCD2, SF3A3, SDC1, PPM1A, DIRAS1, TICAM1, NR2F1, KIN, GLRB, CCDC102B, CENPL, ANXA4, RASL12, MYH10, NAMPT, NUDCD3, VEPH1, USP22, SSH3, MTPN, DEF8, CNOT6, NPY1R, GRM3, WIPF2, RBFOX3, YKT6, PHACTR1, KCTD3, CIMAP1A, SALL2, DOHH, RBM25, TSC1, INVS, CCDC66, GAMT, HMCN2, GABPB1, SORD, ZAN, PCSK1, RPL26L1, WDR25, TUSC1, MICU2, TTBK2, RNF146, AREG, HSCB, SIMC1, FOXF1, CTSO, LSM7, EIF3H, SLIT2, HOPX, SPATA6, TMEM68, LONP2, MPHOSPH8, SMYD3, SLC22A23, PPP1R14B, REC8, FNDC3B, SERPINB1, RTN1, AZU1, ATXN7L3B, ACSBG2, LRRC58, PLCG1, SPIC, LRCH4, ACAN, NCKAP5, SHISAL1, FTO, OGDH, RTTN, BSG, ARHGEF18, ECHDC2, NT5C3A, ANKRD7, ARHGEF7, JOSD1, DMRT1, P3H4, COL28A1, SCFD1, CFAP157, SCARB1, GALK1, SGCG, KMT2E, TGS1, MITD1, EFNA5, TMEM8B, ZNF280D, RRP7A, KDM2A, TMEM38B, MED16, HRH4, GATA3, IMMP1L, POLR1B, CBR3, B3GLCT, FAM13B, KRAS, EPHB1, ABCB1, LIN52, ATP8B1, CDH7, EML4, WBP1, SERPINB12, ZIC1, PPFIA4, VWC2, CDYL, SEMA3E, GABRR3, KIAA1191, DLX6, SMC1B, BLTP3B, NUBPL, MEIS1, STK17A, SOX2, GPER1, CARNMT1, CLCF1, FAM227B, OSBPL9, PRKCI, FOS, JUP, CHD5, CLEC3A, HCRT, FKBP2, NOBOX, TDRD15, INSIG2, MGAT1, LRRC7, HECW1, NLGN1, MPND, ZFYVE9, SLC25A26, TMEM44, SERHL2, RELT, NCAPG, DNAJC7, PLIN4, MACC1, GADD45G, CLDN8, TTC8, KANK1, RUNX1, SCP2, FRMD5, SSH2, FIGNL1, PLD1, RANBP3, ACAP2, ETFRF1, FAXC, ATP5F1C, GPR135, RABGAP1L, GPN2, MFSD12, ADPRHL1, KCNMB3, CSMD3, PHF14, RPL22L1, IL1RAP, KCNC2, TIMM9, POU3F3, BCKDHB, MATK, ZMYM5, CATSPERE, NOVA1, SCUBE1, SLMAP, IMMP2L, GREM1, SNW1, HTR3A, UBTD2, EIF2AK4, KEAP1, UNC13D, DPF3, TNNT2, MAP4K3, TM4SF19, ACOT6, NEK6, TTC31, POU3F2, PPARG, SC5D, LRGUK, STK40, UGT8, SND1, TDO2, KCNAB2, RPS29, SPG11, SYT16, DBF4, MISP, DMRTA1, MACROD1, PROK1, UTP6, TMEM132C, TMX3, SOS2, TMEM17, PHF21A, REEP6, RGS6, VEGFB, RBFOX1, RP1, MC1R, MYOG, BCL2L11, BRD1, IL10RB, SNIP1, GABBR2, ASB2, TAF3, WASHC3, TBC1D14, IFNGR2, IFT140, GUCY1A1, BICD1, UIMC1, MLLT3, CEBPE, ADGRL3, GRP, MIS18BP1, GRIK3, DMAC1, HSD3B7, SNAPC5, ATP5MG, AKR1B1, TRIM9, MDGA2, HES1, ADAMTSL2, BNIP2, SLC2A1, RAB21, KCTD1, TNPO1, LACTB, DIO2, KISS1R, RSRC1, ONECUT1, DACT1, RGMB, CSF3R, MAML1, STIP1, JPH1, NEDD8, DYNC2I2, ZNF500, PLEKHH2, EYS, DLEU7, YPEL5, SPATA7, CTTNBP2, LEMD1, CA12, SIRAL2, NOTO, PROSER1, PHF2, TRPA1, SPATA2, GCH1, APOD, CPEB4, SCMH1, DCAF6, ZNF609, MAP2K5, PELI2, MAP4K4, RPL27, ZW10, PIP5K1B, HNRNPAB, ACOX2, ARHGEF17, ARHGEF3, KCNF1, TIMCC, COPRS, KMT2A, URM1, DKK2, SLC66A3, MTIF3, LGALSL, DDHD1, SLCO1A2, ATL1, SLITRK6, AGBL1, SENP5, VPS13B, WDR4, RFLNA, MPZL3, ARHGEF5, SH3BGRL2, PBX4, EPHB3, XRCC4, EXOC5, CHMP2B, RFX3, DNAJB9, SAMD5, PCNX4, RGS7, HS3ST5, YBX1, NDUFA11, CACFD1, SULT2B1, MEX3D, PPP1R12A, GFPT2, RELCH, PBX3, DMXL2, UBE4A, COMMD1, PSMA8, TMX1, LONP1, STXBP5, BRCA1, TLL1, RXFP1, FLRT2, IL1R2, MRPS6, HEMK1, DNAAF4, PTPA, SUZ12, ADGRL2, CAPN8, RASSF8, PPIA, RAD54L2, CPLX2, PPIP5K2, MED27, CENPC, PROB1, ADGB, MAF, GLRA3, TMOD3, NR5A1, USF3, COL25A1, TRIM65, SIX6, AUTS2, HRCT1, CFL2, ABCA1, IPO11, NPHP4, LHFPL3, SNAP47, PKP1, NBR1, EYA1, LATS2, HSPB9, DPP6, CAMSAP2, WNT5A, TMEM161B, SPDYA, ZNF554, TCF25, SPAG1, RAB8B, RAB1A, TTC16, GALNT11, KRABD3, FCGR3A, CRAMP1, BRINP3, KLHDC1, COL15A1, SEZ6, NFU1, NRROS, CCM2, RASSF2, STX17, SFXN5, MAP9, CEP152, PLAGL2, ENOSF1, CDKN3, TJP3, PSPN, ACOXL, MEAF6, ZMIZ2, KLHL29, PIGZ, ADAMTS20, FSCB, FSTL5, LDHB, SEMA3C, GRK6, ARMC7, CHST9, RAB11A, PPP2R5E, MMP25, IGF2R, SQSTM1, SPACA9, KCNC4, TAC1, B3GALT5, LAMTOR5, DNM2, OSR2, CDH19, TRPT1, CDH24, ZNF558, MYO18A, CHRM2, GFM2, WLS, LSM8, OIP5, MYO1G, MLLT1, ELAVL4, IL33, NEMF, MAGI2, COL8A2, PANX3, MARCKS, IZUMO4, TBL1XR1, STAT3, GABRA2, TENT5A, GPT2, PFN3, CLPP, L3MBTL2, STAT5B, BRINP2, PDCD7, SERPINB2, SLAIN1, GNRHR, ANGPT1, PDHB, SHH, OTUD7A, TBC1D22A, PAPPA2, DCAF16, RASEF, SLC15A2, TFAP2A, PSMA3, PLB1, NRL, GRIA2, F12, KITLG, ITFG1, TEX9, CD34, DHRS4, RNF152, EHHADH, SYT1, LRRC8D, RFX2, SS18, MFN1, CSTF3, LCN2, TOP1, KLKB1, KALRN, WEE1, PPHLN1, GKAP1, CNBD1, PLXNA2, KMT2C, BCL7C, HGF, ZNRF3, ESR2, VPS54, SLC28A2, LHX2, TCF4, ADTRP, DCAF10, SLC25A40, FREM2, CCDC142, TTL, TMEM37, ZBTB37, DHX58, MYMK, HIF1A, CAAP1, PTPN9, COL5A1, TNFSF4, TSSK4, ZNRF4, EMC7, MRPL47, TMIGD2, PCSK6, GSTZ1, CAMK2B, NSMAF, HSD11B1L, STX1B, GTF2E1, ZNF346, CGNL1, FAM120A, ZBTB16, ARHGEF12, SOX5, PTBP1, SPPL2B, CAP2, HMOX2, GKN1, CBL, PCOLCE, FBXO24, ZC3H6, RBM15, CLEC4F, RAP1GDS1, PRC1, MAPK6, ATP11B, AGFG2, CHIC2, CPA2, INHBC, CRYL1, FHIT, SYCP2L, SEMA3A, SH3YL1, JMJD4, EDIL3, IGF2BP2, DACH1, CCDC91, GALR3, GFRA2, GNG13, MRPL50, DENND1A, DET1, ABLIM2, FAM227A, INSIG1, SUCLG2, TUBB4A, ARHGAP11A, CBLN1, ZYG11B, SCGB1C1, SULT4A1, TNKS, KCNE1, THBS2, PCBP1, WBP2, PCDH17, URI1, NUSAP1, GNG2, NRXN3, ALG5, RFC4, REXO1, NR6A1, CHD9, GATA6, MPC2, RASAL2, MAGEF1, SERBP1, GASK1B, MCF2L, FAM184B, VIPR2, FAM110B, SCAPER, INO80, NUP210, TENM2, ZC3H10, HIPK1, NCAN, UACA, ATP12A, PCDH9, ZNF521, FKBP8, TLCD5, EPHB4, RGS13, STRBP, VASH1, ABHD4, JARID2, DTNBP1, TNS3, EML5, TIPE3, RIC8A, RBM48, KLF13, TTC23, RANGAP1, CLDN25, AGPAT4, TMEM225, S1PR5, RBBP8, AEBP2, ALDH6A1, COL23A1, JAZF1, TGFA, NEK9, ELL, ITGB4, REPIN1, BAHCC1, ZDHHC18, THAP3, SPTBN2, ERBB3, RTL6, MSH6, BCL11B, ARID4A, TMED8, DMBX1, NECTIN1, GNGT1, PYGL, POU6F2, UTP11, SPTAN1, ATP8B3, APBA2, DMRT2, CRTC1, TM9SF1, KIRREL3, SCG3, CACNA1E, BCAS3, SQOR, TMEM106A, PIGBOS1, IL12RB2, RAPGEF1, FZR1, ZCCHC14, FASLG, SSMEM1, STK3, RBM4B, CHRNA7, MRPL53, METTL13, EEF1AKMT1, CCDC175, TMPRSS5, CHAF1B, DOP1B, ATP6V0E1, PCK2, DCAF11, ANKRD13D, PKP2, TFRC, ETS2, STAP2, INHBA, MRPL46, GLDN, CCDC85A, PEX1, ACP5, ZFYVE1, FANCI, TNR, WDPCP, PTPRG, DRAM1, MAN2A2, PRTN3, GIPC3, HEXB, PDIA5, LPAR2, DRC12, SEMA5B, CALD1, SPATA31F1, NT5DC4, SEC61B, NCOA6, ETS1, GABRP, RDH14, PLCB3, TRIM41, RSPO2, NXPE2, RNF130, TRMT10A, GADD45A, GCM2, RFPL4B, GUCY2D, CCND2, CETN3, SYT6, SLC17A5, NAA30, NCALD, TBC1D32, EIF3B, CGAS, FAM110C, AGBL4, CNTN6, WWOX, PRSS33, B2M, NFIA, ZNF140, CIZ1, KRR1, CFAP100, L3HYPDH, TNPO3, MAPKAP1, PDE3A, FBXO11, GRM6, ABHD12, FKBP10, JDP2, ZBTB20, NCBP2, POLR2K, PCYOX1, PRKCH, CASTOR2, RAB11B, UBA52, TAFA5, TNFSF18, SLC27A4, BRINP1, DNAJC11, MLF1, BCL11A, SMARCA2, PICK1, LPL, PAH, TMEM87B, OSR1, ELMO1, GCFC2, DIAPH3, TMOD2, SLC30A4, EXOC2, ALK, CLIC6, GNB4, VPS4B, MBD3, CASR, KPNA1, WFDC2, EVA1C, SIRT3, KBTBD13, ESRRB, CDK12, TAF4B, WSCD1, SRGAP2, TRPS1, PLEKHB1, SETBP1, KLHL2, COX6C, INSYN2B, MALSU1, XXYLT1, PKHD1L1, GTPBP1, FOXO1, EXOC6B, FOXC2, TSHR, CBLN2, HNRNPLL, RNF32, TMTC2, DLG1, REXO2, CDH20, ZNF282, SMIM23, PHYKPL, RPL4, STK11, USPL1, CIBAR1, ACTR2, CACNA2D3, GALNTL5, PREX2, LPP, GOLM2, ZNF775, RASGEF1C, SERPINB5, TMEM132B, SEL1L, FOCAD, NR5A2, FBXO33, SYCP3, ACIN1, JAK2, CACNA2D1, SAMD4A, CDK14, TOMM22, TRIM29, ENTREP2, PDHA2, CDK5RAP2, PKIA, GDF7, PTGES3L, PCDHA11, NDUFB5, ELFN2, PNMT, TRIM58, GADD45B, ELOVL4, SCG5, LRRIQ1, FAM43A, RIMS3, SAFB, MANEA, B4GALT7, FGF12, LRP5, MYO1E, ST3GAL1, DNALI1, ADGRF1, ROR2, POU2F3, YWHAZ, LMX1B, POLDIP3, DNAJC18, LRFN5, MRPL54, ADPGK, PDGFC, TEK, PARP2, ACTC1, MDH1, ST8SIA5, MTMR6, MEST, HNRNPM, STAU2, VSX2, FBXO41, LMO7, UNC5A, POP1, CRYGS, EHD4, NUP37, LGR6, TNRC6C, CALML5, RIPK4, RAB11FIP5, RANBP17, TMEM117, ABHD6, NME7, MRO, TTC5, TCF12, COX7C, LRP1B, TEX50, RAB5C, DUSP22, IFT74, KDR, NTN5, NPTN, IGFBP7, UBAP1L, RSL24D1, LRRCC1, ABCD4, FKTN, BBOF1, PRTG, NLRX1, JPH4, AMN1, MTHFSD, CPE, CD226, MPZL2, BLZF1, STARD3, MNAT1, ACTR6, SCGB3A1, PKD2L2, FAM193B, SEC22A, NFIB, THOC3, ZNF84, CORO2A, RUNDC3B, VCPKMT, MAN1A1, SENP8, IQSEC1, SNAPC1, EPB42, SMIM24, SDHAF3, MTDH, CLDND1, TMEM183A, TINF2, DUOX2, ZDHHC19, SERPINB7, KIT, ZCRB1, CBR1, ADAM2, PCSK5, CCNE1, PGAP3, SPATA31F3, WDR72, ME2, CNTROB, ZNF236, ZNF891, IRX3, EIF5A2, TBCCD1, LRBA, OSBPL11, SERTAD2, GMDS, PCDH7, MOB3A, SLITRK1, PYGB, KCNIP1, THSD4, RFXANK, DPH6, NUP85, SH3PXD2B, FAM168A, PIK3C2G, OAZ2, ABCA3, RUNDC1, IGF1, P3H1, RAB27B, BOD1, TEP1, THSD7A, SUN2, DYNLT2B, ATP13A4, LRRC38, FBXO43, PUM2, NPC1L1, FAM185A, IPO4, KLHL20, PELI1, DNAJC24, VPS13C, LCP2, ARHGEF28, ADARB1, LSAMP, TMPRSS9, DOT1L, HACE1, ARL10, CREBRF, UNC13C, TNFSF14, CRISPLD1, LACTB2, RIC8B, PPP1CB, IRS2, SLC35B3, LINGO1, TAS2R41, CHCHD3, HMG20B, CHMP4A, KLHL1, SLC25A21, HCN2, MBD2, SLC25A19, MCCC2, RECK, RBM12B, PLPPR1, MCM8, MRPS11, FOXL1, PTPRD, SLC25A51, FBXL4, FGF9, RNF19A, PDX1, IRF4, SLC1A1, TBX20, CELF4, CCDC178, DOCK2, EIF3J, GNA15, TTC39B, DCUN1D2, PLAA, FABP5, PCNX1, RTF1, SPTLC3, IER5L, PDE4D, ATP13A1, F7, MAPK9, TNFRSF11A, NFASC, TIAM1, SHF, PODXL, SERPINB10, RASGRP1, FBXL19, MEGF11, SLC38A6, ERC2, DPP9, PLXNC1, HAP1, SACS, KCTD12, CYLC2, OSBPL1A, PA2G4, CNP, PURB, MEDAG, WDR17, EN1, ADIPOQ, CTNNA2, BLVRA, COP1, XBP1, USP14, DENND4C, CDK20, CCDC68, DNAL1, DNAJC4, APC2, KCNMB4, NUDT12, GHDC, BET1L, SUMO2, UBE3A, SLC41A3, CRLF1, DNM3, LYPD8, TMEM260, FRMD6, AUH, SPIDR, ZBTB10, PENK, SMC2, METTL4, NT5M, TLE6, DPP8, DIP2C, ZNF354A, SLC22A1, POLE2, PALM, RAB24, USP28, DNASE1L2, NOVA2, UNK, GRIN3A, MSMO1, TRIM14, NEO1, R3HDM4, MDP1, TMEM209, TNFRSF13B, PXK, HERPUD2, TMEM144, PLPPR3, BTBD2, PIK3CA, RAX2, NAF1, EHBP1, TGM1, C2CD2, FHL3, VAT1, DCAKD, TRPM1, UBE2W, DSCAM, RCCD1, MIX23, COMMD4, XKR9, GMPR2, TASP1, YJU2, SLC5A3, FGF7, UBN2, NSD1, LRIG2, F10, SLC16A5, DYRK1A, RPE65, NAV1, SETD1A, TAFA1, UBXN7, AAK1, EXOC4, DMC1, LDAH, NSMCE3, PCDH10, TLE3, TXNL1, UCK1, ANKHD1, MYPOP, ZFHX3, EPHA7, SERPINB11, FOXP1, BAZ1A, TMCC3, PMP2, MZB1, SLC26A7, ITGB8, PIP5K1C, PIGN, STOML3, MTA3, SPIN1, GCK, OBSCN, FRK, ATG4D, FMC1, FOXQ1, PRKCB, RCN1, ZNF706, CPNE6, PLIN5, CHADL, TPM1, CKAP2L, N4BP1, GNAI1, EGR4, ACYP1, RFX7, NUP58, DNAJB6, TBXA2R, TAL2, ALPK2, STAT5A, DUS3L, AGTR1, SOCS6, SPPL2A, NAPEPLD, ROBO1, BMP4, MGAT4B, STING1, TCF3, DPY19L2, AMH, SPATA13, SNX8, TMEM212, CADM1, APPBP2, DYNC2LI1, UBE2Q2, DYSF, MMS22L, TTLL1, DUSP6, RHOJ, ATP13A3, SLCO1B3, SNX16, FKBP3, JKAMP, RAB3C, DCAF8, HSF2BP, WT1, HTR3B, SUGCT, THBS1, ZSCAN10, TRPM7, FGFR4, CDS2, CBARP, ECI1, ASIC2, METAP2, SLC49A4, CHD6, MORC3, ESYT1, GALK2, CCDC85C, NRTN, HNRNPH1, ELAPOR2, TIMM13, ONECUT3, AK8, DHX9, PEX2, SLCO2A1, KLF4, TIPIN, SOX10, MB21D2, KCNA4, BCL2, CBLN4, NPAS3, CNTN2, SYNDIG1L, SEC24B, PLEKHJ1, PSEN1, ASTN1, SEC16B, RERGL, SLC1A6, E4F1, SEMA6D, GBE1, GDAP1, PYROXD1, AQR, TRPM3, EEF1A1, SHC4, BDP1, MYZAP, SPSB1, GNG7, FGL2, ZNF212, NPSR1, MKNK2, IGFBP3, RUNX1T1, FYTTD1, SH2D3A, MEI4, EMC2, STPG2, PROP1, MSX2, HIVEP1, NEK7, CA11, PLIN3, DNAJA2, FSD1, DNAJB11, LRRTM4, ATP8B4, CREB5, FBXO15, CLXN, GPR25, CYTH4, CD36, PRNP, RIOK2, IRF8, HDC, STXBP5L, EDNRB, UHRF1, GNA11, IGF2BP3, ZNF532, ZC2HC1C, TRAPPC3, C2CD4B, CCDC171, GTF2F1, CCDC14, FOXF2, SPRED2, MIER2, HACD4, KLHDC2, CCER1, ATOSA, METTL15, TNFRSF21, DSC3, DARS2, GCAT, GPHB5, GNPTAB, ATP2B1, MPPED2, LZTS1, SLC38A10, GOLGB1, APELA, LTBP2, MEIS2, KCNJ8, PEX19, BBS4, ADGRL4, NRG2, EQTN, REL, IKBKE, MC4R, CFD, UBXN2B, GGA3, DIS3L, SLF1, USP50, DGKG, GREB1L, MKNK1, OPA1, MKLN1, STXBP1, GPATCH3, FBN1, OTX1, RPL10L, EXOSC8, ZNF407, BTBD3, FLT4, NANOS2, MYO5A, AP3D1, POU2F1, HK3, OTOL1, CDC50B, SLC1A4, B3GNT2, LAMA3, DBP, MIB1, GPR108, CCDC71L, TCAP, DCC, NPTXR, EMC8, SELENOK, ARID3A, PRRC2B, FBXL12, RABEPK, ZC3H12A, LCORL, TGM5, POMT1, CARMIL3, SMIM22, NCOA2, MOGAT2, GRIK2, ABHD12B, RTN3, ALKBH7, DMAC2L, RRS1, MYO16, NDUFS7, RAB6A, GABRG1, MNMIP1, NIPA1, FOXN3, TRPC4, ADHFE1, DAD1, ATP5IF1, SPG7, CA8, FBXW11, SEM1, ELANE, PUS10, OTX2, MAP7D1, NAV3, GRM8, SPHK2, SMAD6, GPR85, ANAPC1, SIX4, STON2, CPA6, SETD4, CRH, ERP44, NTRK3, SNRPD1, ADAMTSL5, ETNK1, AARSD1, STRA6, SNX31, TMEM50B, MYLK, LTC4S, TPK1, NACAD, TBC1D23, ADORA1, MVB12B, DESI2, RASA2, TLN2, LIPC, TMED10, AEN, UGP2, ZNF783, SLC25A13, CEP128, GLI3, AP4E1, HGD, DNAL4, SPATA16, NR2C2AP, IFNL1, CEP97, SECISBP2L, SHC3, ZWILCH, CYP19A1, NFE2L3, LEO1, DMTF1, PCSK4, CLUL1, UFL1, NETO1, RGS22, FBXO45, TMEM67, TRPM6, WDR7, LMNB2, CADM2, KXD1, TRAM1L1, HCLS1, FAM181A, VLDLR, TRIM47, PLPP2, PHLPP1, TPD52, GTF2A2, PHLDA1, SKOR1, PDS5B, NRG1, FGF18, CD3G, ZMYM2, KNCN, PIGB, ECSCR, SLC39A3, IGSF11, ELP4, LPCAT4, TDRD5, ZCCHC2, CBY1, CAVIN4, RPL18, GNAT3, ADCY8, CCDC146, CLVS1, SPATA31D1, E2F5, FBLN7, MSC, DDX56, GZMM, SHISA2, MATR3, SLC35F4, RUFY1, LYN, CLDN19, POU1F1, FBXL13, ACTR10, CLDN1, ACER1, NYAP1, TECRL, REEP1, ESYT2, PLK5, TPRG1, CELF2, PCBP3, PTPRB, ZG16B, CLDN14, FLNB, RACK1, POMT2, EFNA2, WBP4, MRNIP, QTRT1, FERMT2, RNF168, NPAP1, PTRH1, ZNF641, KDM4C, ADARB2, FEM1A, GP5, TRIOBP, ADGRB3, BTF3L4, GIMAP8, KCNMB2, TENM3, SLC2A6, TMEM192, UBE2D2, NUDT22, UNC79, APLF, ZNF462, TRHDE, CFAP184, POLD4, SAFB2, TP63, ZNF746, ROCK2, IL17D, ERBB2, LAMA2, ANKS3, RNF11, KDM4B, SLC23A2, MMP16, LMO3, RIPOR3, SDC2, PDGFRA, DDC, ZNF317, SAP25, ENPP7, RNPS1, TLE4, KCNV1, NAP1L1, TLX3, LRRC19, SLC23A1, AGO3, ANTXR1, TM9SF4, FOXG1, PDE9A, APBA3, MNS1, IPO8, RALGPS2, SFN, ZNF484, SLC44A1, TADA2B, SPATA24, FANCL, APH1B, GMNC, DOK3, UNC45A, EPHA5, DRD1, TIA1, UBALD1, MEX3C, GNA13, SOX17, R3HDM2, STK10, TMEM230, TOMM20L, STC2, ATF7IP, TOX, PRDM15, CTDSPL2, NHERF4, ZNF148, XKR4, RPL3, EMX1, ZYG11A, BCL6, GPCPD1, LRRC17, ARID2, TMED9, GRIK4, ADAMTS17, DCLRE1B, TEKTL1, SYT10, PHF13, TRPM2, PARD6B, GRIN2B, TSLP, SYNGR1, DAAM1, ERGIC1, RTKN, SLC8A1, ALDH1A2, SEMA3D, HTR1F, KIF21B, GPR176, DTWD1, NCOR2, SIX1, TMCO5A, DSEL, SLC34A1, TEX264, SLC27A2, TRIM52, ANGEL1, RCBTB2, NEDD4L, GUCY1B1, NEDD4, SESN2, KDSR, NNMT, ORC5, MAP3K4, SPTBN5, CREB3L1, DIRAS2, CHGB, TSPYL5, FGD4, ZNF467, CFAP54, TNFSF9, MRPS7, TRMT6, ATP13A5, SIAH1, SULF1, OSTN, SYNJ1, NFIC, SF3A2, ASIC5, PAIP2, LMNTD1, PPP2R3A, DYNC2I1, KCNB2, ANO4, SERPINB9, GNL2, DDX41, SHCBP1L, JPT2, COL12A1, MCHR2, RORA, ADGRD2, GPC6, EID1, PPP1R9A, IKZF1, LBX2, CFAP144, NDUFB4, HDDC3, LINGO2, RND2, YTHDC1, BACE2, FAHD2B, CPN2, HDGFL2, LCLAT1, PPP1R2, FOXC1, GAPVD1, PTDSS1, CDH9, JAG1, PTPRS, CEP68, LRRC15, ILF3, CRLF3, HDAC2, PFDN1, PRDX6, POLR2M, MEF2C, SNRPG, ORAI3, JAML, FMN1, DOCK8, ANKRD46, ELL2, IRX5, ZNF333, NAALADL2, SPACA4, CDIP1, PSPC1, GIMD1, MIF4GD, MOGS, MND1, ELAVL2, SHOX2, IAPP, HSPA5, MAP2K1, AKR1D1, TRIP11, USP44, SHD, CCDC184, ARPP19, AMBRA1, EPS15, KAT2A, SGTA, GLYR1, ARRDC3, DMRT3, VRK2, ROBO2, MEF2A, ADRB3, COPS2, OTOGL, KIAA0586, DEPDC1, CNTNAP2, NCAM2, ALDH1A1, C3, ZNF777, CCPG1, AQP9, ZNF423, DNAH1, VPS26C, ABHD3, BBS10, RABGGTA, ANGPTL1, TRIP10, RPL36, ASXL3, MAP1LC3B, PSMG1, APOB, TTC39A, PPP1R3A, AKAP6, ZNF800, TRIQK, INO80B, DOK5, HTR1A, PITX2, GJD2, PLXNA4, ESCO1, KATNBL1, MAK, GKN2, SERPINB6, SHANK2, DNAJC19, BBS9, KIZ, AP5M1, GRHL2, DPP10, PAPOLA, SLC35B4, EXO5, CCDC50, SLC12A8, P3H2, INPP5B, IFI35, SFMBT2, NID2, CD207, DOK6, FLRT1, PTPRF, TRABD2B, PDE12, BPNT2, ADAMTS13, THRAP3, CAPS, CDH2, KCTD6, ROCK1, ADCY5, GABRB1, SLC6A15, DDX18, PDP1, PROKR2, RANBP6, IFNAR2, ACTL6A, ARRDC5, LRCH3, SPMAP2, LRRC28, DRD2, ZNF366, ITGAM, VWA5A, UBE2V2, ROGDI, CRADD, DNAJC8, WNK2, JSRP1, ETAA1, COMP, PRIMA1, IMPACT, RUBCN, VRK1, AFAP1, LRG1, ODAD4, NR4A3, RESF1
